Paper: PMC2781166
Gene lists read by software from the paper's tables and supplementary files (Rummagene). Names were converted to human gene symbols, whatever the organism studied; row order is not kept.

Column: pgen.1000762.s005.xls-S1_lamprey74_seqs_coords_fa-Unnamed_5
Caption: and human genomes [29] (see Methods and Table S1). 73 lamprey CNEs were identified (**Table S2**)  Details of sequence matches between Human CNEs and Lamprey whole-genome shotgun reads.(0.04 MB XLS)  Click here for additional data file
Genes (11): BCL11A, EBF3, FOXB1, FOXP2, IRX5, MEIS2, NR2F1, PAX2, TSHZ3, ZIC2, ZNF503
